Source: Rummagene, which extracts columns of genes from supplementary tables. Genes are given as human symbols even where the study used another organism, and not in the table's order.

Genes (10): GAPDH, LRP2, HAVCR1, H2AX, AQP1, NPHS2, WT1, IL6, TNF, UMOD
Column: 18_2024_5352_MOESM1_ESM.docx-0-Gene

Paper: PMC11335230
